Paper: PMC3087013
Source: Rummagene, which extracts columns of genes from supplementary tables. Genes are given as human symbols even where the study used another organism, and not in the table's order.

Column: JCB_201011051.nxml--Gene
Caption: 96 well GeneAmp PCR system 9700 machine (Applied Biosystems). Primer sequences are listed in **Table I**  Primer sequences used for quantitative and semiquantitative gene expression analysisβ-actinADAMTS-5AggrecanAxin-2Col1A1Col2A1MMP-3MMP-13PCNASox9WNT-3AFZD1FZD2FZD3FZD4FZD5FZD6FZD7FZD8FZD9FZD10
Genes (14): FZD5, FZD9, FZD6, FZD8, MMP13, FZD7, FZD10, PCNA, FZD4, ADAMTS5, FZD1, FZD3, MMP3, FZD2
